Paper: PMC10829374
Source: Rummagene, which extracts columns of genes from supplementary tables. Genes are given as human symbols even where the study used another organism, and not in the table's order.

Column: 40246_2024_Article_577.nxml-Table_2-Gene
Genes (12): CC2D2A, DMD, DYSF, F9, GJB2, IDS, OCA2, PAH, PRF1, PTS, SLC22A5, SMN1

Column: 40246_2024_Article_577.nxml-Table_3-Gene
Genes (8): GALC, GJB2, HBB, MMUT, PAH, SLC22A5, SLC26A4, SMN1

Column: 40246_2024_577_MOESM1_ESM.xlsx-Sheet1-Unnamed_3
Genes (134): ABCA12, ABCB11, ABCB4, ACADL, ACADM, ACAT1, ADA, AHI1, ALDH3A2, ALDOB, ALPL, ARG1, ARSA, ARSB, ASL, ASPA, ASS1, ATP7B, BCKDHA, BCKDHB, BTD, CAPN3, CBS, CC2D2A, CEP290, CFTR, CLN3, CLN5, CLN6, COL17A1, COL7A1, CPLANE1, CPS1, CTNS, DBT, DHCR7, DLD, DMD, DNMT3B, DYSF, EDA, ETFA, ETFB, ETFDH, EVC2, F9, FAH, FANCA, FANCC, FANCD2, FANCG, FANCI, G6PC1, GAA, GALC, GALNS, GALT, GBE1, GCDH, GJB2, GLA, GLB1, GNS, GPR143, HADH, HADHA, HBB, HEXA, HGSNAT, HLCS, HMGCS2, HPS1, HPS3, IDS, IDUA, IL2RG, IVD, KCNJ11, LAMA3, LAMB3, LAMC2, LRMDA, LRP5, MAN2B1, MCEE, MFSD8, MLC1, MMAA, MMAB, MMACHC, MMADHC, MMUT, MOCS1, MTM1, MTR, MTRR, NAGLU, NPC1, NPC2, NPHP3, NPHS1, NR0B1, OCA2, OTC, PAH, PEX1, PMM2, PPT1, PRF1, PTS, SGCA, SGCG, SGSH, SLC22A5, SLC24A5, SLC25A15, SLC26A4, SLC37A4, SLC45A2, SMN1, SMPD1, SPINK5, STX11, STXBP2, TCIRG1, TGM1, TJP2, TMEM216, TMEM67, TPP1, TYR, TYRP1, UNC13D, WFS1
